Paper: PMC8421255
Gene lists read by software from the paper's tables and supplementary files (Rummagene). Names were converted to human gene symbols, whatever the organism studied; row order is not kept.

Column: ijgm-14-5139.nxml--AKT1
Caption: found that 14 genes of thyroid cancer had relevant drug information, as shown in **Table 4**  Thyroid Cancer-Related Targeted Drug Sites in the CIVIC DatabaseRETBRAFNRASPAX8TERTTSC2MTORCD274PIK3CAPTENMEN1NF2GNASALKNTRK3HRAS
Genes (8): ZNF148, NCOA4, EGFR, OFD1, HRAS, PTEN, STRN, CCDC6

Column: ijgm-14-5139.nxml--AKT2
Genes (7): CDKN1B, TERT, NCOR2, IDH1, EIF1AX, PAX8, RAC1

Column: ijgm-14-5139.nxml--ALK
Genes (7): EML4, PDGFRB, NF1, KIT, CDKN2A, RB1, TFG

Column: ijgm-14-5139.nxml--APC
Genes (7): CDKN2B, KRAS, TG, ERBB2, RBM10, PIK3CA, NF2

Column: ijgm-14-5139.nxml--ATM
Genes (6): EZH1, CDKN2C, NOTCH1, RET, PPARG, TP53

Column: ijgm-14-5139.nxml--AXIN1
Genes (7): TPM3, CHEK2, MEN1, SPOP, FGFR2, NRAS, PRKAR1A

Column: ijgm-14-5139.nxml--BRAF
Genes (7): GNAS, PDGFRA, TSHR, CTNNB1, NTRK1, MET, STK11

Column: ijgm-14-5139.nxml--Gene
Genes (16): PAX8, PIK3CA, ALK, PTEN, NF2, MTOR, NTRK3, MEN1, TERT, RET, HRAS, NRAS, GNAS, TSC2, CD274, BRAF
